Gene lists read by software from the paper's tables and supplementary files (Rummagene). Names were converted to human gene symbols, whatever the organism studied; row order is not kept.

Genes (5): B3GALT4, B4GALNT1, B4GALT6, ST3GAL5, ST8SIA1
Column: 41698_2025_Article_1079.nxml-Table_1-Abbreviation

Paper: PMC12368071
